Paper: PMC11122021
Source: Rummagene, which extracts columns of genes from supplementary tables. Genes are given as human symbols even where the study used another organism, and not in the table's order.

Column: Table_3.xlsx-Mock-Unnamed_2; Table_3.xlsx-NaCl_treatment-Unnamed_2
Genes (33): C12orf57, BAG6, C4A, C6, F3, ATP5PF, MSH5, F7, C9, F9, F10, C7, C6orf47, F12, PRB3, DIO2, ARHGEF15, C2, MAB21L3, UBA7, C5, F8, F5, WHR1, F2, C3, GPANK1, CLIC1, USE1, ACKR2, CENPX, ELSPBP1, F11
